Paper: PMC11219911
Source: Rummagene, which extracts columns of genes from supplementary tables. Genes are given as human symbols even where the study used another organism, and not in the table's order.

Column: 41598_2024_Article_65666.nxml-Table_1-Gene_name
Genes (10): GAPDH GPX4 MT-ND1 MT-ND2 MT-ND3 MT-ND4 MT-ND4L MT-ND5 MT-ND6 TFRC
